Gene lists read by software from the paper's tables and supplementary files (Rummagene). Names were converted to human gene symbols, whatever the organism studied; row order is not kept.

Genes (18): CCR4 CCR8 CD2 CD200R1 CD27 CD28 CD4 CD5 CD6 CD70 CISH CTLA4 ENTPD1 NT5E TNFRSF10B TNFRSF18 TNFRSF25 TNFRSF8
Column: cir-24-1083_supplementary_table_1_suppst1.pdf-0-Target

Paper: PMC12670074
